Paper: PMC12109507
Source: Rummagene, which extracts columns of genes from supplementary tables. Genes are given as human symbols even where the study used another organism, and not in the table's order.

Column: biology-14-00554.nxml-Table_2-Gene
Genes (12): ARCN1, CENPA, CREB1, CYP17A1, GPN1, HSPD1, NME2, RAD50, SMARCA4, SMARCC2, STAT3, TNRC6B
